Paper: PMC8021191 (part 2 of 6)
Source: Rummagene, which extracts columns of genes from supplementary tables. Genes are given as human symbols even where the study used another organism, and not in the table's order.

Column: pone.0249558.s006.xlsx-Cluster_comparison-TGFBR3_UP
Genes (2111): A2M, AARD, ABCA6, ABCA8, ABCA9, ABCB1, ABCB5, ABCC9, ABCD2, ABCG2, ABHD13, ABHD6, ABI2, ABLIM1, ABLIM3, ABO, ABTB1, ACACB, ACADL, ACAP2, ACER2, ACKR1, ACKR3, ACKR4, ACOX2, ACR, ACSM5, ACSS3, ACTA2, ACTC1, ACTN1, ACVR2A, ACVRL1, ADAM19, ADAM23, ADAMTS1, ADAMTS15, ADAMTS2, ADAMTS5, ADAMTS8, ADAMTS9, ADAMTSL1, ADAMTSL3, ADARB1, ADCY2, ADCY4, ADCY5, ADCY9, ADCYAP1, ADCYAP1R1, ADD1, ADD3, ADGRA2, ADGRB3, ADGRD1, ADGRE3, ADGRF5, ADGRG2, ADGRG4, ADGRL2, ADGRL3, ADGRL4, ADH1A, ADH1B, ADIRF, ADPRH, ADRA1A, ADRA1D, ADRA2B, AEBP1, AFAP1, AFAP1L1, AFAP1L2, AFF2, AFF3, AGL, AGPAT4, AHDC1, AHNAK2, AHR, AJAP1, AKAP11, AKAP6, AKT3, ALAD, ALDH1A2, ALDH1L2, ALKBH8, ALPL, AMDHD1, AMIGO1, AMPH, ANGPT1, ANGPT4, ANGPTL1, ANGPTL2, ANGPTL5, ANKAR, ANKRD31, ANKRD34C, ANKRD40, ANKRD44, ANKRD50, ANKRD53, ANKRD65, ANKS1A, ANO1, ANO4, ANO6, ANTXR2, ANXA13, ANXA6, AOAH, AOC3, AOX1, APBB1, APBB2, APC, APLF, APLNR, APOBEC2, APOBEC3C, APOLD1, APPL1, AR, ARAP2, ARAP3, ARB2A, ARC, ARHGAP10, ARHGAP15, ARHGAP20, ARHGAP23, ARHGAP24, ARHGAP25, ARHGAP29, ARHGAP31, ARHGAP42, ARHGAP6, ARHGEF10, ARHGEF15, ARHGEF17, ARHGEF2, ARHGEF25, ARHGEF28, ARHGEF37, ARHGEF40, ARHGEF6, ARHGEF9, ARID2, ARID4A, ARID5B, ARK2C, ARL15, ARMCX1, ARNT, ARRDC3, ARRDC4, ARSB, ARSK, ASAP1, ASB2, ASCC1, ASH1L, ASPA, ASPRV1, ASTN1, ASXL2, ASXL3, ATE1, ATF7, ATF7IP, ATL1, ATM, ATOH8, ATP10D, ATP1B2, ATP8B2, ATRNL1, ATXN1, AUTS2, AVPR1A, AVPR2, AXIN2, AXL, B3GALT2, B3GNT9, BACE1, BACH2, BAZ2B, BBOX1, BBS10, BBS9, BBX, BCAS3, BCHE, BCL11B, BCL2, BEND5, BEX1, BGN, BHLHE22, BHLHE41, BICD2, BLTP1, BMP2K, BMP4, BMPER, BMX, BNC2, BNIP2, BOC, BOD1L1, BRD10, BRINP3, BTBD3, BTBD7, BTBD8, BTG2, BTN3A1, BTN3A3, BTNL9, C1QTNF2, C1QTNF7, C6, C7, CA3, CA5B, CABLES1, CACHD1, CACNA1H, CACNA2D1, CACNA2D3, CACNB2, CADM3, CALCOCO1, CALCRL, CALHM2, CALM1, CAMK1G, CAMK2G, CAMK2N1, CAMK4, CAMSAP2, CAND2, CAP2, CARD6, CASP12, CASQ1, CASQ2, CASS4, CAV1, CAV2, CBFA2T3, CBL, CBX6, CBX7, CC2D2A, CCDC102B, CCDC141, CCDC152, CCDC158, CCDC170, CCDC181, CCDC69, CCDC8, CCDC80, CCDC85A, CCDC88A, CCDC89, CCL14, CCL16, CCL2, CCM2L, CCND2, CCP110, CCR4, CCR7, CD1C, CD1D, CD200R1, CD207, CD209, CD226, CD248, CD28, CD300E, CD300LB, CD300LG, CD36, CD3G, CD40LG, CD5, CD69, CD79B, CD82, CD84, CDC14A, CDC14C, CDC42EP3, CDH10, CDH11, CDH13, CDH19, CDH5, CDH6, CDHR1, CDK14, CDK15, CDK17, CDKL1, CDKL2, CDKL5, CDKN2AIP, CDKN2B, CDON, CELF2, CEP112, CEP120, CEP126, CEP162, CEP68, CEP85L, CEP97, CERK, CERT1, CETP, CFAP91, CFAP97, CFL2, CFP, CGNL1, CH25H, CHIC1, CHM, CHRDL1, CHST1, CHST15, CHST3, CHST7, CILP, CIMAP1C, CKMT2, CLASP1, CLDN11, CLDN16, CLDN5, CLEC10A, CLEC14A, CLEC1A, CLEC3B, CLEC4F, CLEC4G, CLEC9A, CLIC2, CLIC4, CLIC5, CLMP, CLOCK, CLU, CLVS2, CLXN, CMA1, CMIP, CMKLR1, CMTM5, CNKSR2, CNN1, CNN3, CNPY4, CNTN1, CNTN4, CNTN6, CNTNAP1, CNTNAP3, COL13A1, COL14A1, COL15A1, COL19A1, COL21A1, COL23A1, COL25A1, COL4A1, COL4A2, COL4A3, COL4A4, COL4A6, COL6A3, COL6A6, COL8A1, COLGALT2, CORO1C, CORO2B, COX4I2, CPA3, CPA6, CPAMD8, CPEB1, CPEB3, CPEB4, CPED1, CPNE8, CR1, CREB1, CREB5, CREBBP, CREBL2, CREBRF, CRHBP, CRIM1, CRISPLD1, CRISPLD2, CRMP1, CRTAC1, CRTC3, CRY2, CRYAB, CSDC2, CSDE1, CSF1R, CSGALNACT2, CSPG4, CSRNP3, CSRP1, CTDSPL, CTF1, CTNNA3, CTNND1, CTSG, CTSO, CTTNBP2, CUL5, CWF19L2, CX3CL1, CX3CR1, CXCL12, CXCR2, CXCR4, CXXC4, CYB5R3, CYBB, CYBRD1, CYP26B1, CYP27A1, CYP2U1, CYP4V2, CYP7B1, CYRIA, CYS1, CYSLTR1, CYTL1, CYYR1, DAAM1, DAAM2, DAB2, DACH1, DACH2, DACT1, DACT3, DCC, DCLK1, DCLK2, DCN, DCT, DCUN1D4, DDHD2, DDO, DDR2, DDX6, DENND2A, DENND2C, DENND4A, DENND5A, DENND5B, DENND6A, DES, DGKB, DGKE, DIO3, DIP2C, DIRAS3, DISP1, DIXDC1, DKK2, DKK3, DLC1, DLG2, DLL4, DMD, DMGDH, DMXL1, DNAH7, DNAJB4, DNAJB5, DNAJC18, DNAJC27, DNASE1L3, DNM1, DNM3, DOCK1, DOCK10, DOCK11, DOCK2, DOCK9, DOK6, DPP8, DPY19L1, DPY19L3, DPYD, DPYS, DPYSL2, DPYSL3, DRAM1, DRC11, DRD1, DST, DSTN, DSTYK, DTHD1, DTWD1, DUSP1, DUSP19, DUSP6, DYNC1I1, DYNC1LI2, DYNC2H1, DYNLT5, DYRK2, DYRK3, DYSF, DZIP1, EBF1, EBF3, ECM2, ECSCR, EDA2R, EDAR, EDIL3, EDN1, EDNRA, EDNRB, EEA1, EEIG2, EFCAB14, EFCAB7, EFNB1, EGFLAM, EGFR, EGR1, EGR2, EGR3, EHBP1, EHD3, EHD4, EID3, EIF4E3, EIF4EBP2, ELF1, ELK3, ELMO1, ELN, EMCN, EML1, EMP1, EMP2, ENDOD1, ENDOU, ENG, ENPEP, ENPP2, ENPP6, ENTPD1, EOGT, EP300, EPAS1, EPB41L2, EPB41L3, EPB41L4A, EPC1, EPC2, EPHA2, EPHA3, EPHA4, EPHA7, EPHB1, EPHX4, EPM2A, EPS15, ERAP1, ERC1, ERG, ERICH3, ERVFRD-1, ESAM, ESR1, ESYT2, ETS1, ETS2, ETV1, ETV5, EVA1C, EVI2A, EVI2B, EVI5, EXOC3L2, EXOC6B, EXTL2, EXTL3, EZH1, F10, F13A1, F2R, F2RL2, F8, FAABTP, FABP4, FAIM2, FAM107A, FAM110D, FAM120B, FAM124A, FAM124B, FAM131B, FAM13B, FAM13C, FAM161B, FAM163A, FAM171B, FAM184A, FAM216B, FAM228A, FAM43A, FAM76A, FAR2, FAT3, FAT4, FAXDC2, FBLIM1, FBLN1, FBLN2, FBLN5, FBN1, FBXL17, FBXL3, FBXL7, FBXO3, FBXO30, FCER1A, FCHO2, FCHSD2, FCMR, FCN1, FCRL3, FEM1B, FER, FERMT2, FEZ1, FGD5, FGD6, FGF1, FGF10, FGF14, FGF18, FGF2, FGF7, FGFBP2, FGFR1OP2, FGFR2, FGL2, FGR, FHIP2A, FHL1, FHL5, FIBIN, FILIP1, FKBP7, FLI1, FLNC, FLRT3, FLT1, FLT3, FLT4, FMN2, FMNL3, FMO2, FNBP1, FNDC3A, FOLR2, FOSB, FOXF1, FOXF2, FOXI2, FOXJ2, FOXO1, FOXO3, FOXO4, FREM2, FRMD3, FRMD4B, FRMD6, FRS2, FRYL, FRZB, FSTL1, FTO, FXYD1, FYCO1, FYN, FZD1, FZD10, FZD7, GAB1, GAB2, GAB3, GABPA, GABRP, GADL1, GALNT15, GALR1, GAPT, GARRE1, GAS6, GAS7, GATA1, GATA5, GATA6, GATM, GBP2, GBP4, GCNT4, GCOM1, GCSAML, GDF10, GDF7, GEM, GFI1B, GFRA1, GFRA2, GGT5, GH1, GHR, GID4, GIMAP4, GIMAP6, GIMAP7, GIMAP8, GIPC2, GIT2, GJA4, GJA5, GJC1, GJC2, GLCE, GLI1, GLI2, GLI3, GLIPR1, GLIPR1L2, GLIS1, GLT8D2, GMFG, GNA14, GNAI2, GNAL, GNAO1, GNAQ, GNAZ, GNB4, GNG11, GNG12, GNG2, GNPTAB, GP5, GP9, GPC6, GPIHBP1, GPLD1, GPM6A, GPM6B, GPR135, GPR142, GPR146, GPR155, GPR161, GPR173, GPR174, GPR176, GPR20, GPR21, GPR34, GPR4, GPR65, GPR85, GPRASP1, GPRASP3, GPRIN3, GPX3, GRAP, GRAP2, GRIA1, GRIA3, GRIK3, GRIN2A, GSN, GTF2A1, GUCY1A2, GYPC, GYPE, HAAO, HACD4, HACE1, HAND2, HAS2, HAS3, HBEGF, HCFC2, HDC, HDX, HEATR5B, HECA, HECTD1, HECTD2, HECW2, HEG1, HEPH, HERC1, HERPUD2, HFM1, HHEX, HHIP, HIC1, HIF3A, HIGD1B, HIP1, HIPK1, HIPK3, HIVEP2, HLA-DOA, HLA-E, HLF, HMGCLL1, HNMT, HOXA4, HOXA7, HOXB4, HRC, HRH1, HRH2, HS3ST3B1, HSPA12A, HSPA12B, HSPA2, HSPA4L, HSPB2, HSPB6, HSPB7, HSPG2, HTR2A, HTR2B, HTR7, HTRA1, HUNK, HVCN1, ICAM2, ID3, ID4, IDS, IFFO2, IFI16, IFIT2, IFIT5, IFNAR1, IFNLR1, IFT140, IFT172, IFT38, IGF1, IGF2, IGFBP4, IGFBP5, IGFBP6, IGFBP7, IGIP, IGSF10, IGSF9B, IKZF1, IKZF2, IKZF3, IL10RA, IL13RA2, IL16, IL17RD, IL1R1, IL33, IL33R, IL34, IL3RA, IL6R, IL6ST, IL7R, ILDR2, INMT, INO80D, INPP4A, INPP5B, INPP5D, INPP5F, INSR, IP6K3, IQGAP1, IQSEC1, IQSEC3, IRAG2, IRAK2, IRAK3, ISM1, ITGA1, ITGA10, ITGA2, ITGA4, ITGA5, ITGA6, ITGA7, ITGA8, ITGAM, ITGB3, ITGB8, ITIH5, ITK, ITM2A, ITPKB, ITPRIP, ITSN1, JADE2, JAK1, JAK2, JAM2, JAM3, JAZF1, JDP2, JMY, JPH2, JPH4, KANSL1L, KAT2B, KAT6A, KAT6B, KATNAL1, KAZN, KBTBD2, KBTBD7, KCNA2, KCNA3, KCNA5, KCNAB1, KCNB1, KCNC4, KCND3, KCNE4, KCNIP1, KCNJ2, KCNJ3, KCNJ5, KCNJ8, KCNK2, KCNK3, KCNMA1, KCNMB1, KCNN3, KCNRG, KCNS2, KCNT2, KCTD10, KCTD18, KCTD20, KCTD9, KDM5A, KDR, KDSR, KERA, KIAA0040, KIAA0408, KIAA0825, KIAA1614, KIAA1755, KIDINS220, KIF13A, KIF17, KIF26A, KIF3C, KIFAP3, KIT, KITLG, KIZ, KL, KLF10, KLF11, KLF12, KLF13, KLF2, KLF6, KLF7, KLF9, KLHDC1, KLHL13, KLHL14, KLHL15, KLHL20, KLHL28, KLHL29, KLHL32, KLHL33, KLHL4, KLHL41, KLHL42, KLHL5, KLLN, KLRB1, KLRG1, KPNA3, KPNA5, KRT1, KRT222, KRT27, KSR1, KY, L1TD1, LACC1, LAMA2, LAMA4, LAMB2, LAMC1, LAPTM4A, LATS1, LATS2, LAYN, LCA5, LCN6, LDB2, LDB3, LDLRAD4, LEFTY2, LEPR, LEPROT, LEPROTL1, LGALSL, LGI2, LGI4, LGR6, LHFPL2, LHX6, LILRA1, LILRB5, LIMS2, LIPA, LIX1, LIX1L, LMCD1, LMO2, LMO3, LMOD1, LONRF3, LPAR4, LPAR6, LPCAT2, LPP, LRCH1, LRCH2, LRFN5, LRP1, LRP6, LRRC17, LRRC18, LRRC32, LRRC3B, LRRC49, LRRC4B, LRRC4C, LRRC55, LRRC70, LRRC8A, LRRC8C, LRRN3, LRRN4CL, LRRTM2, LSAMP, LSM11, LTBP1, LTBP4, LXN, LY6G6C, LYVE1, LZTFL1, LZTS1, MAB21L1, MAB21L2, MAEL, MAF, MAGEE2, MAGI2, MAMDC2, MAML2, MAMLD1, MAN1A2, MANSC1, MAOB, MAP1B, MAP3K12, MAP3K3, MAPK1, MAPK10, MAPK4, MARCHF8, MARVELD1, MASP1, MASP2, MAST4, MATN2, MB21D2, MBD5, MBLAC2, MBNL1, MCAM, MCC, MCF2, MCTP1, MDFIC, MED13L, MEF2A, MEF2C, MEF2D, MEIS1, MEIS2, MEOX1, MEOX2, METTL14, METTL24, MFAP3, MFAP4, MFNG, MGARP, MGAT3, MGLL, MGP, MIA2, MIB1, MICU3, MIER1, MKX, MMP14, MMP2, MMP28, MMRN1, MMRN2, MN1, MNDA, MOB3B, MOB3C, MORC3, MOXD1, MPDZ, MPEG1, MPHOSPH8, MPL, MPPED2, MPRIP, MPZL2, MRC2, MRGPRE, MRGPRF, MS4A7, MSL2, MSLN, MSN, MTCL3, MTM1, MTMR10, MTMR12, MTMR9, MTR, MTSS1, MTURN, MUSK, MXI1, MYADM, MYCBP2, MYCT1, MYL3, MYL9, MYLIP, MYLK4, MYOC, MYOF, MYOM1, MYOM2, MYOM3, MYOT, MYOZ1, MYOZ3, N4BP2L1, NAALAD2, NAB1, NALF1, NAP1L3, NBAS, NBR1, NCAM1, NCOA1, NDN, NDNF, NDRG2, NECAB1, NEDD4, NEGR1, NEK9, NES, NEURL1B, NEXN, NFASC, NFAT5, NFATC1, NFATC2, NFATC3, NFATC4, NFE2L2, NFIA, NFIC, NFIX, NGFR, NHS, NHSL2, NID1, NID2, NIPAL2, NIPAL3, NKAPL, NKD1, NLGN1, NLGN3, NLGN4X, NLGN4Y, NMT2, NMUR1, NOD1, NOG, NOL4L, NOS1, NOSTRIN, NOTCH4, NOVA1, NOVA2, NPAS3, NPAS4, NPR1, NPR2, NPY1R, NPY5R, NR1D2, NR2F1, NR2F2, NR3C1, NR3C2, NR4A3, NRG2, NRG3, NRIP2, NRK, NRROS, NRXN1, NRXN2, NRXN3, NT5E, NTF3, NTRK2, NTRK3, NTS, NXPE3, NXPH3, NYAP1, NYNRIN, ODAD2, OGFRL1, OGN, OLFML1, OLFML2A, OMD, OR52N4, OSTM1, OTUD1, OTUD4, OTUD7A, P2RX1, P2RX7, P2RY10, P2RY12, P2RY13, P2RY14, P2RY8, P3H2, PABIR1, PABPC4L, PABPC5, PAFAH1B1, PALD1, PALM2AKAP2, PAM, PAMR1, PAPLN, PAPPA, PARD6G, PARM1, PAX5, PAX6, PCDH10, PCDH12, PCDH18, PCDHB10, PCDHB12, PCDHB15, PCDHB3, PCDHB4, PCDHB6, PCDHGC5, PCGF5, PCM1, PCMTD2, PCOLCE2, PCP4L1, PCSK1, PCSK2, PCYT1B, PDCD1LG2, PDE10A, PDE1B, PDE1C, PDE3A, PDE4B, PDE4C, PDE5A, PDE7B, PDGFB, PDGFD, PDGFRA, PDGFRB, PDLIM3, PDPR, PDZD2, PDZRN3, PDZRN4, PEAR1, PEG3, PENK, PER2, PER3, PGAP1, PGAP4, PGF, PGM5, PGR, PHACTR1, PHACTR2, PHIP, PHKG1, PHLDA1, PHLDB1, PHLDB2, PHYHIPL, PI16, PID1, PIK3C2B, PIK3CA, PIK3CG, PIK3IP1, PIK3R1, PIP4K2A, PIWIL2, PJA2, PKD2, PKHD1L1, PKIG, PKN2, PKNOX2, PLA2R1, PLAC8, PLAC9, PLAGL1, PLAT, PLBD1, PLCB1, PLCL1, PLCL2, PLCXD3, PLD1, PLEKHA1, PLEKHA2, PLEKHG1, PLEKHH2, PLEKHO2, PLK2, PLN, PLP1, PLSCR4, PLVAP, PLXDC1, PLXDC2, PLXNA2, PLXNC1, PLXND1, PMP2, PMP22, PNRC1, PODN, PODXL, POFUT3, POFUT4, POGLUT1, POLK, POLR3GL, POPDC1, POPDC2, POU2F2, PPARGC1A, PPFIBP1, PPM1D, PPM1F, PPM1L, PPP1R12A, PPP1R12B, PPP1R16B, PPP1R3C, PRCD, PRDM1, PRDM5, PRELP, PREPL, PREX2, PRG4, PRICKLE1, PRICKLE2, PRIMA1, PRKACB, PRKAR2B, PRKCB, PRKCE, PRKCQ, PRKG1, PRKG2, PRKN, PRND, PROS1, PRR29, PRR5L, PRRG3, PRRT1, PRRX1, PRSS35, PRX, PTAR1, PTBP2, PTCH2, PTCHD1, PTCHD4, PTGDS, PTGER3, PTGFR, PTGIR, PTGIS, PTGS1, PTH1R, PTHLH, PTN, PTPN12, PTPN13, PTPN14, PTPN21, PTPN22, PTPN4, PTPN5, PTPRB, PTPRC, PTPRG, PTPRM, PTPRN2, PTPRU, PUM1, PUM2, PURA, PURG, PYGM, PYHIN1, PZP, QRFPR, QSER1, RAB11FIP2, RAB21, RAB23, RAB31, RAB36, RAB37, RAB8B, RAB9B, RABGAP1, RADIL, RAG1, RAI2, RAMP2, RAMP3, RAP2A, RAPGEF1, RAPGEF2, RAPGEF4, RARA, RARG, RASA1, RASA2, RASA3, RASAL2, RASD2, RASGRP1, RASGRP2, RASGRP3, RASGRP4, RASIP1, RASL12, RASSF2, RASSF3, RASSF5, RASSF8, RASSF9, RAVER2, RB1, RBBP9, RBFOX2, RBM43, RBMS1, RBMS2, RBMS3, RBP5, RBPMS, RBSN, RC3H1, RCAN1, RCAN3, RCBTB2, RECK, REEP1, REL, RELL1, REM1, REP15, RERG, RERGL, REV3L, RFTN1, RFTN2, RFX2, RFX7, RGL1, RGMA, RGS13, RGS18, RGS22, RGS6, RGS7BP, RGS9, RHBDD1, RHBDL3, RHOB, RIC1, RILPL2, RIN2, RMDN2, RNASE1, RNASE13, RNF11, RNF111, RNF112, RNF122, RNF125, RNF150, RNF152, RNF168, RNF169, RNF180, RNF182, RNF217, RNF24, RNF38, ROBO1, ROBO2, ROBO4, ROCK1, ROCK2, RORA, RSBN1, RSF1, RSPO1, RSPO2, RSPO3, RUNDC3B, RUNX1T1, RUSC2, RXFP1, RXRG, RYR3, S1PR1, S1PR3, SALL2, SAMD14, SAMD9, SAMHD1, SAP30L, SASH1, SBSPON, SCAF11, SCAPER, SCARA3, SCARA5, SCARF1, SCG2, SCN2B, SCN3B, SCN4B, SCN5A, SCN7A, SCRG1, SCUBE3, SDC3, SEC14L1, SEC23A, SECISBP2L, SELE, SELP, SEMA3A, SEMA3D, SEMA3G, SEMA5A, SEMA6B, SEMA6D, SERINC1, SERINC3, SERINC5, SERPING1, SERPINI2, SERTAD2, SERTAD4, SESN3, SESTD1, SETBP1, SEZ6L, SFRP1, SFXN3, SGCA, SGCB, SGCD, SGCE, SGIP1, SGK1, SGK3, SGTB, SH2B3, SH2D3C, SH3BGRL2, SH3BP5, SH3D19, SH3GLB1, SH3PXD2A, SH3RF3, SH3TC2, SHC3, SHC4, SHE, SHPRH, SHROOM4, SIGLEC6, SIN3A, SIPA1L2, SIRPB2, SIRT1, SKI, SKIC3, SKIDA1, SKIL, SLC10A6, SLC12A4, SLC15A2, SLC16A4, SLC18A2, SLC22A2, SLC24A3, SLC24A4, SLC27A6, SLC2A13, SLC2A14, SLC2A3, SLC2A4, SLC2A9, SLC30A1, SLC30A4, SLC35A1, SLC35F1, SLC35G2, SLC38A11, SLC41A1, SLC47A1, SLC5A3, SLC5A8, SLC6A1, SLC8A1, SLC8A3, SLC9A9, SLC9B2, SLCO1C1, SLCO2A1, SLCO3A1, SLFN11, SLFN12, SLFN5, SLIT2, SLIT3, SLITRK4, SLITRK5, SLITRK6, SLK, SLMAP, SMAD7, SMAD9, SMARCA2, SMC5, SMIM10, SMIM43, SMOC2, SMTN, SMTNL2, SNAI2, SNAP25, SNCAIP, SNED1, SNTB2, SNX1, SNX18, SNX20, SNX33, SNX7, SOCS5, SOD3, SON, SORBS1, SORBS2, SORBS3, SORCS1, SORCS2, SORL1, SORT1, SOSTDC1, SOX13, SOX17, SOX18, SOX5, SOX6, SOX7, SP1, SP4, SPAG9, SPARC, SPARCL1, SPATA18, SPATA6, SPIB, SPN, SPNS2, SPOCK2, SPOCK3, SPOP, SPRED1, SPRED2, SPRY2, SPRY4, SPTBN1, SPTLC3, SRF, SRGN, SRL, SRPX, SSBP2, SSC5D, SSH1, SSPN, SSTR2, ST3GAL2, ST6GALNAC2, ST6GALNAC3, ST8SIA1, ST8SIA4, STAB1, STAG1, STARD8, STAT4, STAT5B, STC1, STEAP4, STING1, STK17B, STK32B, STK38L, STOM, STON1-GTF2A1L, STOX2, STRN, STX11, STX12, STXBP1, STXBP4, SUFU, SULF1, SUSD2, SUSD5, SUSD6, SV2A, SVIL, SWAP70, SWT1, SYDE1, SYDE2, SYN3, SYNE3, SYNGAP1, SYNJ1, SYNM, SYNPO, SYNPO2, SYPL2, SYT11, SYT15, SYT9, SYTL4, TAAR1, TACR1, TAF3, TAF9B, TAGLN, TAL1, TAMALIN, TANC1, TBC1D5, TBCEL, TBX2, TBX4, TBXA2R, TCEAL2, TCF12, TCF21, TCF4, TCF7L1, TCF7L2, TCN2, TCP11L1, TCP11L2, TDRD10, TECPR2, TECTA, TEF, TENM2, TESPA1, TFPI, TGFB1I1, TGFB2, TGFB3, TGFBR2, TGOLN2, THBD, THBS1, THEMIS, THRA, THSD1, THSD7B, TIAM1, TIE1, TIMP2, TIMP3, TIMP4, TINAGL1, TIPE1, TIPE3, TJP1, TLL1, TLR10, TLR3, TLR4, TM4SF1, TM4SF18, TM6SF1, TMCC3, TMEM100, TMEM108, TMEM109, TMEM119, TMEM127, TMEM132B, TMEM132C, TMEM132E, TMEM154, TMEM200A, TMEM200C, TMEM204, TMEM232, TMEM233, TMEM237, TMEM245, TMEM252, TMEM47, TMEM64, TMEM71, TMEM88, TMOD2, TMOD3, TMT1A, TMTC1, TMTC2, TMTC3, TNC, TNFAIP3, TNFRSF11B, TNFSF8, TNIK, TNKS, TNKS2, TNN, TNNT3, TNR, TNRC6B, TNS2, TOX, TPPP, TPSAB1, TRAF5, TRAF6, TRANK1, TRHDE, TRIB2, TRIL, TRIM13, TRIM22, TRIM23, TRIM55, TRIM58, TRMT1L, TRPC1, TRPC4, TRPM3, TRPS1, TSC22D1, TSLIG3B, TSLP, TSPAN12, TSPAN18, TSPAN2, TSPYL1, TTC28, TTC33, TTLL7, TUBGCP3, TULP3, TVP23A, TWIST2, TXK, TXNDC15, TXNIP, UACA, UBE4B, UBXN10, UBXN7, UFL1, UGCG, ULK2, UNC5B, UNC5C, UNC79, USHBP1, USP12, USP2, USP25, USP27X, USP44, USP51, USP6NL, UTP14C, UTRN, UVRAG, VAMP3, VAMP4, VASH1, VAV3, VCAM1, VCL, VEGFC, VENTX, VEZF1, VIM, VIP, VIT, VPS36, VSTM4, VWA5A, VWC2, VWF, WASF2, WDFY1, WDFY2, WDFY3, WDPCP, WDR17, WDR19, WDR35, WDR44, WDR47, WDR48, WDR49, WDR7, WDR82, WFDC1, WIPF1, WNT2B, WNT9B, WSCD1, WSCD2, WWC2, WWC3, WWTR1, XCR1, XG, XKR4, XKR5, XPNPEP2, XYLT1, YAP1, ZBTB21, ZBTB4, ZBTB44, ZBTB46, ZC3H12B, ZC3H12C, ZC3H13, ZC3H6, ZCCHC24, ZDHHC15, ZDHHC17, ZDHHC20, ZEB1, ZFHX3, ZFP1, ZFP2, ZFP36, ZFP36L1, ZFP36L2, ZFP90, ZFP92, ZFPM2, ZFYVE1, ZFYVE9, ZKSCAN8, ZMAT3, ZMYND11, ZNF106, ZNF154, ZNF185, ZNF214, ZNF25, ZNF264, ZNF280D, ZNF333, ZNF347, ZNF354C, ZNF366, ZNF37A, ZNF423, ZNF426, ZNF436, ZNF441, ZNF454, ZNF471, ZNF483, ZNF507, ZNF510, ZNF516, ZNF521, ZNF532, ZNF536, ZNF573, ZNF585B, ZNF611, ZNF641, ZNF660, ZNF676, ZNF699, ZNF711, ZNF727, ZNF774, ZNF791, ZNF804A, ZNF831, ZNF835, ZNF836, ZNF843, ZNFX1, ZNRF3, ZRANB1, ZSCAN23, ZSWIM5, ZXDA, ZYG11B
